Paper: PMC3024257
Source: Rummagene, which extracts columns of genes from supplementary tables. Genes are given as human symbols even where the study used another organism, and not in the table's order.

Column: pcbi.1001054.s004.xls-Supplementary_Table_S2-Gene_symbol
Caption: **Table S2**  Differentially expressed genes in WBS samples compared to controls.(0.23 MB XLS)  Click here for additional data file
Genes (800): ABCA1 ABHD10 ABHD5 ABLIM1 ACKR3 ACSL4 ACTN4 ACTR1B ACVR2A ACYP1 ADAM12 ADAMTS6 ADAMTSL1 ADGRA2 ADGRD1 ADGRL4 ADIRF ADK AGAP4 AGAP9 AGBL5 AIFM2 AIG1 AIP AK5 AKAP6 AKIP1 AKNA AKR7A2 AKT3 ALDH1A3 ALDH1B1 ALDH3B1 ALDH6A1 ALDOC ALG13 ALPK2 AMPH ANAPC16 ANG ANK2 ANKMY2 ANKRD11 ANKRD13A ANKRD36B ANP32E AP4E1 API5 APMAP ARHGAP26 ARHGAP28 ARHGEF6 ARID2 ARL13B ARL6IP1 ARL6IP5 ARSJ ASAP2 ASNS ASXL1 ATP2B1 ATP2B4 ATP2C1 ATP8B1 ATPSCKMT ATXN7 BAALC BACE1 BAG1 BAG4 BAZ1B BBLN BCLAF1 BICD1 BICD2 BLVRB BMAL2 BMP2K BOLA2 BTD BTF3L4 BUD23 BZW2 C1orf115 C1orf21 C3 C9orf40 CA12 CALD1 CALU CAMK2G CANX CAPG CAPN1 CARMIL1 CAV1 CAV2 CBX5 CCDC152 CCDC34 CCDC85C CCN4 CCNB1 CCNL2 CCPG1 CD109 CD151 CD44 CD99 CDC42BPA CDC42EP4 CDK13 CDKN1C CDKN3 CELF2 CENATAC CENPL CEP164 CERCAM CFL2 CHCHD10 CHMP2B CHST2 CIRBP CIT CKB CLEC11A CLGN CLIP1 CLU CMBL CMKLR2 CNPY3 CNTNAP1 COL12A1 COL15A1 COL16A1 COL1A1 COL3A1 COL4A2 COL5A2 CPD CPEB4 CPED1 CPM CPNE2 CPNE3 CPZ CREG1 CRIP2 CRYL1 CSGALNACT2 CST6 CSTA CTH CTNNAL1 CTPS2 CXCL6 CYP1B1 CYP26B1 DAB1 DAB2 DBT DCBLD2 DCLRE1C DCUN1D4 DDAH1 DDB2 DDHD1 DDIT3 DDX21 DHCR24 DHRS1 DHRS7 DHX36 DIAPH2 DIAPH3 DICER1 DIDO1 DKK3 DLC1 DLG1 DLGAP4 DNAJB11 DNAJB4 DNAJB9 DNAJC30 DOK6 DPH3 DPM3 DPT DPY19L3 DPY30 DRAM2 DUSP6 EBP ECI2 EFNA5 EGFL6 EIF2AK4 EIF3B EIF3C EIF4A1 EIF4EBP1 EIF4H EIF5 ELN EMILIN1 ENDOD1 ENPP1 ENPP4 ENY2 ERMP1 ETS2 EXOSC6 EXT1 EZR FAHD2A FAM120A FAM13B FAM149B1 FAM241A FAT4 FBLN1 FBLN7 FBN2 FBXL3 FBXL5 FBXO31 FBXW12 FCHSD2 FDFT1 FEZ2 FGF13 FGF5 FGF9 FHOD3 FICD FLNB FLOT1 FMOD FNBP4 FNDC3B FOLR1 FOSL2 FOXP2 FRMD4A FZD2 GABBR1 GABRE GALNT10 GALNT5 GALNT6 GART GAS7 GATA6 GBP1 GCH1 GCNT1 GDAP2 GDF15 GFM2 GFPT1 GGH GIT2 GJC1 GLUL GM2A GOLGA4 GPC1 GPR68 GRAMD1B GRIA3 GSN GTPBP2 GYG1 H2AJ HACD1 HACD4 HADH HAS2 HAUS2 HAUS4 HCFC1R1 HERC4 HFE HIBADH HIP1 HIPK2 HIVEP1 HLA-A HLA-C HLA-E HLA-F HLA-G HLTF HMG20B HMGB2 HNMT HNRNPA2B1 HNRNPAB HOXA7 HPS3 HSD3B7 HSDL2 HSPA13 HSPA5 HSPA9 HSPB3 HYCC1 HYOU1 IARS1 IDH2 IFI6 IFITM1 IFRD1 IFRD2 IGBP1 IGF1 IGF1R IGF2R IGFBP7 IL7 ILKAP ING3 IP6K2 IQGAP1 ISG15 ITGA3 ITGBL1 ITIH5 JMY KANSL1 KANSL1L KCNJ2 KCTD15 KDM1B KHDC4 KIAA1958 KIF20A KIRREL3 KLC1 KLF4 KLF5 KLHDC7B KLHDC8B KLHL27 KLHL36 KLHL7 KMT2A KMT5B KPNA1 KRT19 KRTAP1-5 LACTB LAMA4 LAMC1 LANCL1 LAYN LBR LDB2 LENG8 LEPR LHPP LHX9 LIN7C LIX1L LMF1 LMO7 LMOD1 LOX LOXL1 LPCAT4 LRRFIP1 LTA4H LUC7L LURAP1L LUZP1 LYSMD2 MACF1 MACIR MACROD1 MAFB MAN1A2 MAN1C1 MAP3K4 MAP3K6 MAP4 MAP4K4 MAP6 MARK3 MATN2 MBD6 MBNL1 MBNL2 MCAM MDM4 MET METAP2 METTL21A METTL26 MGST3 MKLN1 MN1 MORF4L2 MOSPD2 MPI MPND MR1 MSANTD2 MSMO1 MSRB3 MTLN MTURN MYLK MYO1D MYOF N4BP2L2 NAMPT NAV1 NAV2 NBEA NBPF1 NBPF10 NBPF3 NCOA7 NDE1 NDNF NDRG3 NDUFA2 NDUFA7 NECTIN3 NEDD9 NFAT5 NFKBIZ NFS1 NIBAN1 NICOL1 NIFK NIPAL3 NIPSNAP1 NKTR NLN NMRK1 NOP56 NOTCH3 NPAS2 NR1D2 NRCAM NREP NRIP3 NRN1 NSD2 NSUN5 NT5DC1 NTF3 NUDT6 NUP58 OCEL1 ODR4 OGA OGFOD3 OGT OLFM2 ORAI2 OSBPL1A OSBPL3 OSMR OXTR P3H3 P4HTM PAAF1 PACRGL PAIP1 PALLD PALM2AKAP2 PAPPA PARG PARVA PBX1 PCBP2 PCCA PCMTD1 PCOLCE2 PCSK5 PCYOX1 PDGFC PDGFD PDLIM1 PDLIM7 PDS5B PEBP1 PERP PFN2 PGAP4 PGF PGM2 PHF19 PHF20 PHLDB2 PHYH PID1 PIGB PIGF PIGK PILRB PLAGL1 PLCD1 PLCXD1 PLEKHA2 PLGLB2 PMF1 PNISR PNN PNPLA6 POGZ POLR3GL POLRMT PON2 PPDPF PPFIBP1 PPP1R3D PPP2R5A PRDX2 PRICKLE1 PRKAB2 PRKCD PRKDC PRMT6 PRPF38B PRR11 PRR15 PRSS12 PRXL2C PSAT1 PSMB8 PSMB9 PSME3 PSPH PSRC1 PTBP2 PTER PTGR1 PTPRA PTPRF PTPRG PTTG1 PUDP PXK QKI QNG1 RAB11FIP1 RAB3B RAC2 RAD23B RANBP2 RAPH1 RARRES2 RASSF8 RBL2 RBM25 RBM26 RBM39 RCC2 RGL1 RGMB RIMKLB RIOK3 RIPK2 RLIM RNASET2 RNF141 ROR1 RPA3 RPL10 RPL31 RPS24 RRAS RTL6 RTN4 RUNX3 SAMD4B SAMD9L SAP30 SCAF11 SCAF4 SCG5 SCUBE3 SDC1 SDC2 SEC11C SEC24D SEC63 SECISBP2L SEL1L SELENOW SEMA5A SEPHS2 SEPTIN11 SEPTIN6 SEPTIN7 SERAC1 SERPINE2 SERPINH1 SESN2 SETX SFPQ SFRP2 SH3BGRL3 SHISAL1 SHMT2 SHROOM3 SIAH2 SIDT2 SIGIRR SINHCAF SKAP2 SKP1 SKP2 SLC12A7 SLC17A5 SLC19A2 SLC1A1 SLC1A4 SLC20A1 SLC22A15 SLC22A3 SLC22A4 SLC27A3 SLC2A4RG SLC33A1 SLC38A1 SLC39A8 SLC4A2 SLC7A11 SLC7A6 SLC7A6OS SLFN5 SLIT2 SLTM SMAP2 SMPD1 SMPDL3A SNRPN SNTA1 SNX9 SORD SOX4 SPAG9 SPEG SPOCD1 SPOCK1 SPON1 SPRY1 SPTBN1 SPTLC2 SRGAP1 SRSF10 SRSF11 SRSF3 SRSF4 SRSF6 SRSF8 SS18 SSPN ST3GAL1 STAG1 STEAP3 STN1 STOM SUCLG2 SUPT3H SVEP1 SVIL SWAP70 SYBU SYNCRIP SYNE1 SYNJ2 SYNPO TAF15 TAP1 TAPBP TBC1D1 TBC1D20 TBC1D3 TBC1D4 TBCEL TBL2 TCAF1 TCEA1 TCEA3 TCF7L1 TCF7L2 TCTN3 TDRD7 TECR TENM2 TENT2 TET3 TFB1M TFRC TGFBR1 TGIF1 THRB THY1 THYN1 TIPE1 TJP2 TLE1 TMEM107 TMEM187 TMEM245 TMEM256 TMEM267 TMEM41B TMEM8B TMTC1 TMTC2 TMTC4 TMX4 TNC TNFAIP6 TNFRSF11B TOMM34 TOR4A TPGS2 TPMT TPP1 TPST1 TRA2A TRAPPC1 TRAPPC6A TRIB3 TRIM14 TRIM59 TRIO TRPC4 TRPS1 TSHZ2 TSPAN2 TSPYL2 TSR1 TTC8 TUBE1 TUG1 TULP4 TWIST2 TXNDC5 TXNDC9 TXNRD2 U2AF1 UACA UBE2D3 UCP2 UFM1 UGGT2 UHMK1 URI1 USP34 VAMP1 VAMP5 VAPA VDR VKORC1 VPS13A WARS1 WASL WDR45 WDR54 WDR73 WIPF1 WNK1 WNT5B WWC1 XAF1 XBP1 XPO1 XYLT2 YARS1 ZCCHC7 ZDHHC3 ZFAND6 ZFYVE16 ZMIZ1 ZMYM4 ZNF124 ZNF160 ZNF185 ZNF207 ZNF292 ZNF326 ZNF44 ZNF451 ZNF493 ZNF551 ZNF605 ZNF652 ZNF655 ZNRF1

Column: pcbi.1001054.s005.xls-Sheet1-Gene_symbol
Caption: **Table S3**  Differential expression of the WBS hemizygous and flanking genes.(0.02 MB XLS)  Click here for additional data file
Genes (40): ASL AUTS2 BAZ1B BCL7B BUD23 CACNA2D1 CALN1 CLDN3 CLDN4 DTX2 EIF4H ELN FGL2 FKBP6 FZD9 GALNT17 GRM3 GTF2I GTF2IRD1 GUSB HIP1 KCTD7 LIMK1 MAGI2 MDH2 METTL27 NIPSNAP2 POR PSPH RABGEF1 RCC1L RFC2 STX1A TBL2 TMEM270 TPST1 TRIM50 TRIM73 TRIM74 VKORC1L1

Column: pcbi.1001054.s011.xls-Dysregulated_genes_in_M1_M2-Gene_symbol
Caption: **Table S9**  Most frequently occurring genes among dysregulated M1 and M2 modules.(0.08 MB XLS)  Click here for additional data file
Genes (362): ABCA1 ABCA5 ABCA8 ABCC3 ABHD14A ABLIM1 ACKR3 ACOT13 ACVR2A ADAMTS6 ADGRA2 ADGRL4 ADIRF ADRA2A AGBL5 AHCTF1 AK5 AKR1C3 ALDH1A3 ALDH1B1 ALDH3B1 ALDH9A1 ALMS1 ANKRD28 ANKRD36B ANXA3 APH1B APOBEC3F ARNT2 ASB1 ASPN ATF5 B9D1 BCCIP BSCL2 BTN3A1 BTN3A2 C1R C1orf54 C3 CALB2 CAPN3 CCL2 CCN4 CCNG1 CCNT2 CD302 CD320 CD55 CD81 CDC14B CEBPG CFHR1 CHST2 CKB CLEC11A CLEC2B CLEC3B CLK4 CLU CNPY3 CNTNAP1 COASY COL11A1 COL15A1 COL16A1 COL8A1 COL8A2 COLGALT2 CPA4 CPED1 CREG1 CRTC3 CRYBB2 CRYL1 CSAD CSGALNACT2 CST6 CSTA CTDSP2 CTSO CTTNBP2NL CXCL1 CXCL2 CXCL6 CYP26B1 CYTH1 DACT1 DAPP1 DARS2 DCAF16 DCP2 DCPS DHRS1 DHRS3 DIAPH2 DKK2 DMPK DPP4 DPT DPYSL4 DZIP3 ECM1 EGFL6 EIF2S1 EMP1 EPHB6 EVI2A F10 FAM13B FAM149B1 FAM174B FAM8A1 FAT4 FBLN1 FBLN2 FBXO31 FDXR FGD6 FGF1 FGF13 FIG4 FLG FLRT3 FNBP4 FOXN3 FUBP1 GAA GABRE GALNT6 GALT GAS6 GAS7 GCH1 GFRA1 GID4 GLRB GNPDA1 GOLGA7 GPNMB GPRASP1 GRIA1 GRIA3 GSN GSTA1 GSTT2 GTF2A1L HAPLN1 HAUS4 HIVEP1 HLA-E HLX HMOX1 HNMT HSPA9 HSPB2 ID1 IDUA IER2 IER3 IGF2BP3 IL13RA2 IL1R1 IL1RAP IL33R IL6 IL7 ITPKC JMJD7 KCNK1 KCTD15 KCTD9 KDM2A KDM6B KDM7A KHDC4 KIT KLF5 KLF9 KRT19 LGALS3BP LGMN LHFPL2 LHFPL6 LMF1 LMOD1 LPAR6 MACROD1 MAFB MAN1C1 MAP3K6 MAP3K8 MAP4K4 MATN2 MEIS2 MFAP3L MFAP4 MIS12 MLPH MME MPI MR1 MSC MTM1 MYO1D NAA16 NAA50 NACA NAGA NAMPT NARS2 NBEA NDNF NDUFA2 NFATC2IP NIPSNAP1 NLGN1 NOL12 NOTCH3 NPR3 NTHL1 NUDT1 NUP58 OLFM1 P3H3 PAIP1 PAPPA PCCA PDGFC PDGFD PELI1 PELI2 PEX6 PGAP4 PHC3 PHLPP1 PID1 PIGA PLCB1 PLGLB1 PLGLB2 PMS2 PNMA2 PNRC2 POGZ POLR1B POMT1 PPL PROS1 PSMB8 PSMB9 PTBP2 PTGES PTGS1 PTPN9 PYCARD QPCT R3HDM2 RAB11FIP1 RAB8B RALGAPA1 RALGPS2 RAPGEF2 RASSF2 RBM39 RCAN2 RERE RFNG RHOQ RIPOR2 RPS20 SAMD9 SAT1 SCG5 SEMA3F SERPINB2 SERPINE2 SERPINF1 SETBP1 SF1 SH2D3A SIDT2 SIPA1L1 SKP1 SLC16A5 SLC22A17 SLC22A4 SLC25A37 SLC27A3 SLC38A4 SLC39A14 SLC39A8 SLC46A3 SLK SMN1 SMOX SMPD1 SORT1 SOX4 SOX9 SPA17 SPG21 SPON1 SPRED2 SPRY1 SPSB1 SQSTM1 SREK1 SRSF11 SSPN STC1 STK38L STN1 SUCO SUSD6 SV2A SVIL SWAP70 SYNM SYT11 TBC1D3 TBC1D8 TCF20 TCF7L1 TECR THBD THBS2 THYN1 TIMP2 TJP2 TLR4 TMEM268 TNFAIP6 TNFAIP8 TNS3 TOB1 TOX TRAPPC10 TRAPPC6A TRIM14 TRPV2 TUBG2 TXNRD2 UBQLN4 UCP2 UFM1 USP12 USP6 VAMP1 VCAM1 VDR VEGFA VGLL3 VPS13A ZHX2 ZMAT3 ZMIZ1 ZNF160 ZNF224 ZNF432 ZNF652 ZNF688

Column: pcbi.1001054.s013.xls-Sheet1-Gene_symbol
Caption: **Table S11**  Dysregulated single genes and modules common to fibroblasts and lymphoblastoid cell lines.(0.03 MB XLS)  Click here for additional data file
Genes (40): ALDOC BAZ1B BCLAF1 CAPG CD109 CHST2 CLIP1 CYP1B1 DDX21 DNAJB11 EIF4H FAM241A GDF15 GOLGA4 HCFC1R1 HLTF HNRNPA2B1 HSPA5 ISG15 KLF5 LHPP MAP3K6 MGST3 MPI NIFK NREP ODR4 PPDPF RAB11FIP1 RBM39 RNASET2 SEC11C SLC12A7 SNX9 TBC1D4 TBL2 TMX4 UGGT2 WDR54 ZNF160
